Source: Rummagene, which extracts columns of genes from supplementary tables. Genes are given as human symbols even where the study used another organism, and not in the table's order.

Genes (5): EGFR, NOS3, PDE5A, NOS2, NOS1
Column: ADVS-11-2402477-s001.pdf-16-Gene

Paper: PMC11321630
